Paper: PMC9533278 (part 2 of 2)
Source: Rummagene, which extracts columns of genes from supplementary tables. Genes are given as human symbols even where the study used another organism, and not in the table's order.

Column: 41380_2022_1786_MOESM11_ESM.xlsx-Gene_Signatures-Unnamed_6
Caption: organoids exposed to an estimated MOI of 0.3, we then decreased the MOI to 0.**1**  Supplementary Table 1
Genes (12): AQP1 CHMP1A CLDN1 CLDN3 CLIC6 HTR2C KL LY6E SLC26A11 SLC4A10 SOSTDC1 TTR

Column: 41380_2022_1786_MOESM11_ESM.xlsx-Gene_Signatures-Unnamed_8
Caption: organoids exposed to an estimated MOI of 0.3, we then decreased the MOI to 0.**1**  Supplementary Table 1
Genes (17): C1QTNF1 COLEC12 CSPG4 EHD2 FHL2 FOXL1 FRZB GEM LRRC32 NOTCH3 PDGFRB PRELP PRX PTGDR2 SLC38A5 SLC6A12 SMOC2

Column: 41380_2022_1786_MOESM11_ESM.xlsx-GPC_cluster_ref-Reference_dataset_Tanaka_et_al_2020
Caption: organoids exposed to an estimated MOI of 0.3, we then decreased the MOI to 0.**1**  Supplementary Table 1
Genes (365): ACTL6B ADM AK4 AKAP9 ALDOA ALDOC AMER2 ANGPTL4 ANKRD12 ANKRD37 ANXA5 AP1S2 APLP1 ARF4 ARL6IP1 ATCAY ATF3 ATP1A2 ATP1A3 ATP1B1 ATP6V1G2 ATRX B2M BASP1 BCAN BCL11A BEX1 BEX2 BEX5 BHLHE40 BIRC5 BLVRB BNIP3 BTG3 CA12 CADM1 CADM2 CALB2 CALM1 CALR CALY CAMK2N1 CAMKV CCDC88A CCL2 CCNA2 CCNB1 CCNB2 CCNG1 CCNI CD63 CDC20 CDC42 CDK5R1 CDKN1A CDKN2D CDKN3 CEBPB CEBPD CELF3 CELF4 CELF5 CENPF CENPV CHCHD10 CHGA CHGB CHPF CIB1 CLIC1 CLU CNTNAP2 COL1A2 COTL1 COXFA4L2 CRABP1 CRABP2 CRMP1 CRYAB CSRNP3 CSTB CXADR CXCR4 CYCS CYSTM1 DAAM1 DCX DDB2 DDIT3 DDIT4 DEK DLK1 DLL3 DNAJB1 DNAJB9 DNMT1 DPYSL2 DPYSL3 DUSP4 DUT ECEL1 EDNRB EGLN3 EIF4EBP1 ELAVL2 ELAVL3 ELAVL4 ENC1 ENO1 ENO2 ESPN FAM162A FBLN1 FGF12 FGF13 FIBIN FJX1 FKBP10 FNBP1L FTH1 FTL FXYD6 GADD45A GADD45B GAP43 GAPDH GDAP1L1 GDF15 GLUL GNAO1 GNG3 GNG4 GPC2 GPI GPM6A GPM6B GRIA2 GSN GTF2I H2AZ1 H4C3 HES4 HES6 HILPDA HMGB1 HMGB2 HMGB3 HMGN2 HPCA HSPA5 HSPB1 HSPD1 HSPE1 ID2 IFI44L IFI6 IFITM3 IGFBP2 IGFBP5 IGFBP7 IGSF21 INA INSIG2 ITM2B JPT1 JUNB KCNG1 KIF21A KIF5C KLC1 KLF4 KLHDC8A KLHL35 KNSTRN KPNA2 KRT10 LDHA LGALS1 LGALS3 LHX2 LHX9 LMNB1 LMO3 LRRN3 LY6H MAB21L1 MACROH2A1 MAD2L1 MAP1B MAP1LC3A MAP1LC3B MAPT MARCKS MARCKSL1 MASP1 MCM7 MDK MEIS2 MFSD2A MGST1 MKI67 MLLT11 MPC1 MT3 MYT1L NBEA NCAM1 NEFM NEU1 NFE2L2 NFIB NHLH1 NICOL1 NOL3 NPC2 NPM1 NREP NRN1 NRXN1 NSG1 NTM NTRK2 NUF2 NUPR1 NUSAP1 NXPH4 OCIAD2 OLFM1 P4HA1 P4HB PAK3 PBK PCBP4 PCLAF PCLO PCSK1N PDLIM3 PEA15 PGK1 PGM2L1 PHGDH PHPT1 PIM3 PIR PKIA PKM PLAAT3 PLK1 PLOD2 PLTP PON2 PPP2R2B PRC1 PRDX1 PSAP PSAT1 PSIP1 PTGDS PTMS PTN PTP4A1 PTTG1 RAB3A RAB3C RALYL RBFOX1 RBFOX2 RBP1 RCN1 RGS16 RHOC RPS27L RTN1 RTN4 RUNDC3B RUNX1T1 SAT1 SCD SCG2 SCG3 SCG5 SCN2A SCN3B SDCBP SERP1 SERPINE2 SERPINF1 SERPINH1 SESN2 SEZ6L2 SHMT2 SLC16A3 SLC1A5 SLC2A1 SLC2A3 SLC3A2 SLC7A5 SNAP25 SORBS2 SOX11 SOX2 SOX4 SPARCL1 SPINT2 SQSTM1 SRRM4 STC2 STMN1 STMN2 STMN4 SYNE2 SYP SYT1 SYT4 SYT5 TAC1 TAGLN3 TCEAL2 TCEAL5 TCEAL7 TERF2IP TGIF1 THSD7A THY1 TIMP1 TLCD3B TMEM35A TMPO TMSB10 TMSB15A TMSB4X TOP2A TPI1 TPPP3 TPT1 TPX2 TRIB3 TRMT112 TSPAN7 TTC3 TTC9B TTR TTYH1 TUBA1A TUBA1B TUBA4A TUBB TUBB2A TUBB2B UBE2C UBE2S UBE2T VAMP2 VEGFA VGF VIM VSNL1 WSB1 YBX3 YWHAH ZCCHC12 ZFP36L1 ZFP36L2 ZIC1 ZMAT3

Column: 41380_2022_1786_MOESM11_ESM.xlsx-GPC_cluster_ref-Unnamed_4
Caption: organoids exposed to an estimated MOI of 0.3, we then decreased the MOI to 0.**1**  Supplementary Table 1
Genes (1436): AARS1 ABAT ABCA1 ABCA8 ABCD3 ABHD4 ABHD6 ABR ACAP1 ACBD5 ACO2 ACTN1 ACVR2A ACYP2 ADAM17 ADAM9 ADAMTS1 ADAMTS3 ADCY1 ADCY2 ADCYAP1R1 ADD2 ADGRA2 ADGRB2 ADGRG1 ADGRV1 ADM AEBP1 AFAP1 AGPAT3 AGPAT5 AGTRAP AHCYL1 AIG1 AK1 AK4 AKAP6 AKAP9 AKIRIN1 ALDH5A1 ALDH6A1 ALDH7A1 ALDH9A1 AMER2 AMFR ANAPC16 ANGPT1 ANGPTL4 ANK3 ANP32B ANTKMT ANTXR1 ANXA1 ANXA5 AP2A2 AP2B1 AP3D1 APCDD1 APEH APLP2 APP APRT AQP4 ARAF ARAP2 ARF3 ARHGAP12 ARHGAP28 ARHGAP29 ARHGAP5 ARHGEF26 ARHGEF4 ARK2C ARL3 ARL6IP5 ARMC3 ARPP19 ASAH1 ASCL1 ASPH ASPNAT ASXL3 ATAD2 ATCAY ATOH8 ATP1A2 ATP1B1 ATP1B2 ATP2B4 ATP6AP1 ATP6AP2 ATP6V0D1 ATP6V0E1 ATP6V1D ATP6V1F ATRAID ATXN1 AUP1 AURKAIP1 B2M B4GAT1 BAALC BAD BAIAP2 BAIAP3 BASP1 BAX BBOX1 BBX BCAN BCAP31 BCAT1 BCKDHB BCL11A BCL11B BDH2 BEX3 BGN BHLHE22 BHLHE40 BHLHE41 BLVRB BMP7 BMPR1B BNIP3 BNIP3L BOC BORCS7 BRI3 BST2 BTBD17 BTG3 BUD31 BZW2 C11orf96 C12orf57 C12orf75 C1QL1 C1R C1orf122 C1orf198 C6orf118 C6orf62 C6orf89 C7 C8orf33 CA12 CABIN1 CADM1 CADM3 CADM4 CADPS CALB1 CALB2 CALM1 CALM2 CAMK2N1 CANX CAP2 CAPNS1 CAPSL CARS1 CAST CBR1 CC2D2A CCDC136 CCDC146 CCDC167 CCDC170 CCDC191 CCDC40 CCDC47 CCDC88A CCNG2 CCNI CCPG1 CD151 CD44 CD46 CD59 CD63 CD81 CD9 CD99 CDC42EP3 CDC42EP4 CDC42EP5 CDH11 CDH2 CDH4 CDK5R1 CDK5RAP3 CDKN1A CDKN1C CDO1 CELF4 CELF5 CELSR1 CELSR2 CENPF CEP126 CEP170 CERS6 CETN2 CFAP126 CFAP144 CFAP210 CFAP263 CFAP276 CFAP298 CFAP36 CFAP43 CFAP44 CFAP45 CFAP54 CFAP90 CFI CHCHD1 CHCHD5 CHD3 CHD7 CHLSN CHMP2A CHMP4A CHPF CHST3 CHURC1 CIAO2B CIB1 CIMAP1B CIMAP3 CITED4 CKB CKS1B CLCN3 CLCN7 CLIP1 CLIP2 CLMP CLNS1A CLPTM1 CLSTN1 CLTC CLU CNDP2 CNN3 CNP COBL COL12A1 COL14A1 COL15A1 COL16A1 COL1A1 COL3A1 COL4A5 COL5A1 COL5A2 COL6A3 COLGALT2 COPE COPRS COPS8 COPS9 COTL1 COX6A1 COXFA4L2 CP CPD CPNE2 CPNE3 CRB2 CRIP2 CRISPLD1 CRMP1 CRTAP CRYAB CSF1 CSPG5 CST3 CSTPP1 CTNNA1 CTNNA2 CTNNB1 CTSC CTSH CTXN1 CUEDC1 CUTA CXADR CXCR4 CXXC5 CYB5R3 CYSTM1 DACH1 DAD1 DAG1 DALRD3 DARS1 DAZAP2 DBI DCLK1 DCLK2 DCN DCX DCXR DDAH1 DDIT3 DDIT4 DDR1 DECR1 DENND2B DENND6B DHX40 DIPK2A DKK3 DLC1 DLG5 DLK1 DLX1 DMAC2L DMD DMWD DNAAF11 DNAAF4 DNAH7 DNAI4 DNAJB2 DNAL1 DNALI1 DNASE2 DNPH1 DOCK1 DPCD DPP7 DRAXIN DRC9 DST DTNA DTX4 DUSP1 DUSP18 DUSP3 DVL3 DYNC2H1 DYNC2I2 DYNC2LI1 DYNLL1 DYNLT1 DYNLT2B DYNLT5 E2F5 ECH1 ECI1 ECI2 EDF1 EDNRA EDNRB EEF1B2 EFCC1 EFEMP1 EFHC1 EFNB3 EFTUD2 EGLN3 EGR1 EIF2AK2 EIF2S2 EIF4G2 ELAVL2 ELAVL4 ELOB EMC10 EMC2 EMC7 EMD EMILIN1 EML4 EN2 ENC1 ENKD1 ENKUR ENO1 ENO2 EPB41 EPB41L2 EPDR1 EPHA5 ERBB2 ERGIC3 ERLIN2 ERP29 EVA1B EVI5 EVL EZH2 EZR F3 FABP5 FABP7 FAM107A FAM114A1 FAM135A FAM162A FAM181A FAM181B FAM199X FAM227A FAM229B FAM234A FAM3A FAM50A FAM76A FAM81B FAT1 FAT3 FAT4 FBLN1 FBLN5 FBN1 FBXW11 FBXW5 FBXW9 FCGRT FEZ1 FEZ2 FGD4 FGF11 FGFBP3 FGFR1 FHL1 FIBIN FIGN FIS1 FJX1 FKBP2 FKBP8 FLNA FLNC FLRT2 FMN2 FNDC4 FOS FOSB FOXG1 FOXJ1 FOXK1 FOXN3 FREM2 FRZB FSTL5 FTH1 FUBP3 FXYD1 FYN FZD2 FZD3 FZD7 G6PC3 G6PD GABARAP GABARAPL2 GADD45B GADD45GIP1 GALNT17 GAPDH GASK1B GATM GCLM GCSH GDF10 GDPD2 GET1 GET3 GFAP GFRA2 GGH GHITM GINM1 GLIPR2 GLIS3 GLO1 GLS GLTP GLUD1 GLUL GNA12 GNAI1 GNAI2 GNB2 GNG12 GNG5 GNS GOLIM4 GOLM1 GPAA1 GPC3 GPC4 GPM6B GPR137B GPR162 GPRC5B GPT2 GPX4 GREB1L GRIA1 GRIA2 GRID2 GRIN2A GRIN2B GRINA GSE1 GSN GSTP1 GUK1 GYG1 GYPC H1-10 H3-3A H3-3B H4C3 HACD3 HADHB HCFC1R1 HDAC2 HEATR5A HEG1 HEPN1 HES1 HES4 HEXA HEY1 HIGD1A HILPDA HINT2 HIPK1 HIPK2 HK1 HK2 HLA-A HLA-C HMGA1 HMGB1 HMGB3 HMGCS1 HMGN2 HMGN3 HNRNPA0 HNRNPA1 HNRNPA3 HNRNPAB HNRNPH1 HS6ST1 HSBP1 HSD17B10 HSD17B12 HSDL2 HSP90AA1 HSPA4L HSPA5 HSPA9 HSPB1 HSPD1 HSPE1 HTRA1 HYDIN HYOU1 ID1 ID2 ID3 ID4 IDS IER2 IER3 IFI16 IFI27 IFI27L1 IFI27L2 IFI44L IFI6 IFIT1 IFIT2 IFITM2 IFITM3 IFT22 IFT38 IFT57 IFT81 IGF1 IGFBP2 IGFBP3 IGFBP4 IGFBP5 IGFBP7 IL17RD ILDR2 ILK IMPACT INA INPPL1 INSIG2 INSR INTU IQCE IQCK IQGAP2 IQSEC1 IRS2 IRX1 IRX2 IRX3 IRX5 ISCU ISG15 ISLR ITGA6 ITGAV ITGB4 ITGB5 ITGB8 ITM2B ITM2C ITPKB ITPRIPL2 ITSN1 IVD JAG1 JAM2 JPT1 JUNB KALRN KANK2 KAT2B KATNAL1 KAZN KCNG1 KCNK10 KCNN3 KCTD12 KCTD17 KIAA0319L KIAA1549L KIDINS220 KIF1A KIF3C KIF9 KITLG KLF10 KLF6 KPNB1 KREMEN1 KTN1 LAGE3 LAMA2 LAMA4 LAMB1 LAMB2 LAMP1 LAMP2 LAMTOR1 LAMTOR2 LAMTOR4 LAMTOR5 LAPTM4B LARP1 LARS1 LBH LDHB LFNG LGALS1 LGALS3 LGALS3BP LGR4 LHFPL6 LIAT1 LIFR LIMCH1 LIN7A LIPG LIX1 LMBRD1 LONP1 LOXL2 LPCAT1 LPIN2 LPL LRIG1 LRP10 LRP2 LRP4 LRPAP1 LRRC17 LRRC23 LRRC27 LRRC58 LRRC8D LRRIQ1 LRRN1 LRRN2 LRRN3 LTBP4 LUM LY6E LY6H LYPD1 LYPLAL1 LYRM2 MAF MAGT1 MAML2 MAOA MAP1A MAP1LC3B MAP2K2 MAP4K4 MAP7D3 MAP9 MAPK1 MAPK1IP1L MAPK8 MAPK8IP1 MAPT MARCHF2 MASP1 MCFD2 MCRIP1 MED16 MED29 MEF2C MEGF10 MEGF8 MEST METRN MEX3A MFAP2 MFAP4 MGP MGST1 MGST3 MICOS13 MID1 MID1IP1 MKI67 MLC1 MLF1 MLLT1 MLLT11 MLST8 MMP15 MMP2 MNS1 MOB1B MOCS2 MOK MORN2 MORN5 MPC1 MPDZ MRFAP1 MRPL19 MRPL20 MRPL28 MRPL41 MRPL52 MRPL57 MSI2 MSN MSRB2 MT-CO2 MT-CO3 MT-ND1 MT-ND3 MT2A MT3 MTF2 MTSS1 MTSS2 MTUS1 MXI1 MYADM MYCBP2 MYH9 MYL11 MYL6 MYLK MYO10 MYO1C MYO6 NAA38 NACC2 NADK2 NAMPT NAP1L1 NARS1 NAT14 NAV2 NAV3 NCALD NCAM1 NCKAP5 NCSTN NDFIP1 NDRG4 NDUFA13 NDUFA3 NDUFAF8 NDUFB3 NDUFB5 NDUFC1 NDUFS6 NDUFS7 NDUFS8 NEBL NEDD4L NEDD8 NEDD9 NEGR1 NEK11 NEK6 NELFE NEO1 NES NETO2 NFE2L1 NFIA NFIB NFKBIA NICOL1 NID1 NID2 NIPSNAP2 NKAIN3 NKAIN4 NKAP NLRP1 NMB NME5 NME7 NNAT NOL3 NOS1AP NOTCH1 NOTCH2 NPAS3 NPC2 NPM1 NQO1 NR2F1 NR4A1 NRCAM NREP NRIP1 NRXN1 NSA2 NSG1 NSG2 NSMCE1 NSMF NTN1 NTRK2 NUCB1 NUDC NUDT4 NUSAP1 OBSL1 OGFRL1 OGN OLFML3 OPHN1 OPTN ORAI2 OSBPL1A P3H1 P4HA1 PABPC1 PACRG PAG1 PAK3 PALS1 PARD3B PARK7 PAX3 PBXIP1 PCDH17 PCDH8 PCGF5 PCLAF PCOLCE PCSK5 PCYT2 PDE5A PDGFRA PDGFRB PDIA5 PDLIM3 PDLIM5 PDPN PEA15 PFKP PFN2 PGAM1 PGAP1 PGAP6 PGD PGK1 PGLS PGPEP1 PHACTR2 PHEX PHGDH PHPT1 PHYHIPL PIERCE1 PIGQ PIK3C2A PIK3R1 PIR PJA2 PKIA PKIG PKM PKN1 PLAAT3 PLAAT4 PLAC9 PLAGL1 PLAT PLCD3 PLCE1 PLCG2 PLCH1 PLEC PLEKHA1 PLEKHA5 PLEKHG1 PLEKHO1 PLK2 PLP1 PLPP3 PLPPR3 PLS3 PLTP PLXDC2 PLXNB1 PLXNB2 PMEPA1 PMVK PNMA2 POLD2 POLE4 POLR2G POLR2I POLR2J POLR2L PON2 POR POSTN PPIL6 PPP1R14C PPP1R16A PPP1R3C PPP2CB PPP2R1A PPP2R2B PPT1 PRCP PRDX1 PRDX5 PREX1 PREX2 PRICKLE1 PRMT2 PRNP PROM1 PRR7 PRRX1 PRTG PRXL2A PSAP PSAT1 PSENEN PSMD2 PSME1 PTGDS PTGIS PTMA PTN PTPN13 PTPRA PTPRF PTPRM PTPRT PTPRZ1 PTRH1 PTTG1 PTTG1IP PUF60 PXDN PXYLP1 PYGB QKI RAB18 RAB22A RAB29 RAB36 RAB3GAP2 RAB7A RAB9A RABAC1 RABGAP1 RACK1 RAD23A RALGPS2 RAPGEF1 RARRES2 RASD1 RBFOX2 RBMS3 RBMX RCAN1 RCN1 RCN2 RDX REEP1 REEP2 REEP5 RETREG1 RETREG2 REV3L RFTN1 RFX2 RFX3 RFX4 RFXANK RGL2 RGMA RHBDD2 RHOA RHOC RHOQ RHPN1 RHPN2 RMDN3 RND2 RNF13 RNF141 RNF181 RNF187 RNF19A RNF24 RNH1 RO60 RORA RPGR RPL10 RPL10A RPL11 RPL12 RPL13 RPL13A RPL14 RPL15 RPL18 RPL18A RPL19 RPL21 RPL22 RPL23 RPL23A RPL24 RPL26 RPL27A RPL28 RPL29 RPL30 RPL31 RPL32 RPL34 RPL35A RPL36A RPL37 RPL37A RPL38 RPL39 RPL4 RPL5 RPL6 RPL7 RPL7A RPL9 RPLP1 RPLP2 RPS11 RPS12 RPS13 RPS14 RPS15A RPS16 RPS18 RPS20 RPS21 RPS23 RPS24 RPS25 RPS26 RPS27 RPS27A RPS27L RPS28 RPS29 RPS3 RPS3A RPS4X RPS5 RPS6 RPS7 RPS8 RPS9 RRAGC RRAGD RRBP1 RRM2B RSPH1 RSPH4A RSPO2 RSPO3 RTN1 RTN3 RUNX1T1 RUVBL1 RUVBL2 S100A10 S100A11 S100A6 S100B S1PR1 SALL2 SAMD4B SAMD8 SAP30BP SARAF SAT1 SAT2 SBDS SBK1 SCAMP4 SCD SCD5 SCOC SCP2 SCRN1 SDC2 SDC3 SDCBP SDK1 SDK2 SDSL SEC61A1 SEL1L SELENOK SELENON SELENOT SELENOW SEMA3C SEMA5B SEMA6A SEMA6D SEPTIN6 SERINC5 SERPINB6 SERPINF1 SESN2 SEZ6L2 SF3B2 SFPQ SFRP1 SFRP2 SFT2D2 SFXN5 SGCB SGSM2 SH3BGRL3 SH3BP5 SHMT2 SIPA1L1 SIPA1L2 SLC15A2 SLC16A1 SLC1A2 SLC1A3 SLC1A4 SLC20A2 SLC22A17 SLC25A39 SLC25A6 SLC27A1 SLC2A1 SLC35F6 SLC38A10 SLC3A2 SLC40A1 SLC44A1 SLC44A2 SLC4A4 SLC7A11 SLC7A5 SLC8A1 SLCO3A1 SLFN5 SLIT1 SLIT2 SMAP1 SMARCA2 SMARCC1 SMC4 SMIM20 SMIM29 SMIM30 SMPD1 SNRNP200 SNTA1 SNTB1 SNX10 SNX17 SNX3 SOD1 SORBS1 SORCS1 SORT1 SOX11 SOX2 SOX4 SOX9 SPA17 SPACA9 SPAG1 SPAG16 SPARC SPARCL1 SPART SPATA17 SPATA6 SPCS1 SPCS2 SPEF2 SPIRE1 SPNS1 SPOCK2 SPON1 SPP1 SQSTM1 SRGAP2B SRGAP2C SRGAP3 SRI SSB SSPN SSR2 SSTR2 ST13 ST8SIA1 STARD7 STAT3 STC2 STK33 STMN1 STMN2 STON1 STUB1 STXBP1 STXBP3 SURF1 SVIP SWI5 SYNE1 SYNE2 SYNM SYPL1 SYS1 SYT1 SYT11 TAB2 TAF10 TAGLN2 TANC2 TAPBP TARS1 TAX1BP1 TBC1D5 TBX3 TC2N TCEA1 TCEA2 TCEAL3 TCF25 TCF4 TCTN1 TEAD1 TECR TEX9 TFPI TGFB2 TGFBI TGFBR3 TGIF1 THBS1 THY1 TIMM8B TIMMDC1 TIMP1 TIMP2 TJP1 TKT TKTL1 TM7SF2 TMBIM6 TMCC3 TMCO1 TMED1 TMED10 TMED4 TMED7 TMEM106B TMEM106C TMEM107 TMEM147 TMEM170A TMEM205 TMEM231 TMEM47 TMEM59L TMEM8B TMEM9 TMEM9B TMPO TMSB15A TMX2 TNC TNFAIP1 TNFRSF12A TNFRSF1A TNFRSF21 TNIK TNPO1 TOB2 TOMM70 TOP2A TPBG TPI1 TPM2 TPM4 TPP1 TPPP3 TPST2 TPT1 TRAPPC2L TRAPPC6A TRIM56 TRIM9 TRIP6 TRPS1 TSPAN11 TSPAN13 TSPAN18 TSPAN3 TSPAN6 TSR3 TTYH1 TTYH3 TUBB TUBB4B TUFM TWIST1 TXNRD1 UACA UBA52 UBB UBE2H UBE2M UBE2S UBL3 UBL5 UBXN11 UBXN4 UCHL1 UFSP2 UGCG UPP1 UQCR11 UQCRB UROS VCAN VCL VEGFA VEGFB VIM VPS35 WDFY2 WDR45B WDR54 WLS WNK2 WNT2B WNT3 WNT5A WNT7B WSCD2 WWC1 WWP1 XPC XPOT YAP1 YARS1 YIF1B YWHAE YWHAG ZCRB1 ZDHHC14 ZFAND3 ZFP36L1 ZFTA ZFTRAF1 ZIC1 ZIC2 ZIC4 ZIC5 ZMAT3 ZMYND10 ZNF106 ZNF423 ZNF436 ZNF704 ZNF91 ZNHIT1 ZNRF1 ZNRF3 ZRANB2

Column: 41380_2022_1786_MOESM13_ESM.xlsx-Microglia_DE_groups-genes
Caption: b, we detected several interferon-stimulated genes (ISGs) in module A (Fig. 6b, Supplementary Table **3**)  Supplementary Table 3
Genes (195): AIF1 APOE ARL4C ATF5 ATP6V0D1 BNIP3 BNIP3L BRD4 CALR CAST CCL3 CCL3L1 CCL4 CCL4L2 CCND1 CD82 CLIC1 COX7A2L COXFA4 CSDE1 CSTB CTSC CTSD CTSZ CXCL8 DDX5 DSTN DUSP1 EEF1B2 EGR1 EHBP1L1 EIF1 EIF3E EIF3H EIF4A2 EIF5B ENO1 ERO1A FAM162A FAU FCGR2A FKBP1A FUCA1 GAPDH GATM GLUL GNB2 GRINA GRN GTF2F1 H1-0 H2AZ1 H3-3A H3-3B H4C3 HIF1A HINT1 HPGDS IFI44L IFI6 IFIT3 IGFBP4 IL1B ISG15 ITGB1 JDP2 JUNB LAPTM5 LDHA LGALS3BP LYVE1 MAP1B MCL1 MMP14 MRC1 MTCH1 MX1 MX2 MYH9 NACA NAP1L1 NFE2L1 NPC2 NR4A2 NRP1 P4HA1 PATL1 PGK1 PHC2 PKN1 PLCG2 PLD3 POU2F2 PSAP PTBP3 PTGS2 PTMA PYGL RAB20 RAB3IL1 RABL6 RACK1 RBPJ RENBP RGCC RGS10 RNASE1 RNASE6 RND3 RPL10 RPL10A RPL11 RPL12 RPL13 RPL13A RPL14 RPL15 RPL18 RPL19 RPL21 RPL22 RPL23 RPL23A RPL24 RPL26 RPL27 RPL27A RPL29 RPL3 RPL30 RPL31 RPL32 RPL34 RPL35A RPL36 RPL36AL RPL37 RPL38 RPL39 RPL5 RPL6 RPL7 RPL7A RPL9 RPLP1 RPLP2 RPS12 RPS13 RPS14 RPS15 RPS15A RPS16 RPS18 RPS2 RPS20 RPS23 RPS24 RPS25 RPS26 RPS27 RPS27A RPS28 RPS29 RPS3A RPS4X RPS5 RPS7 RPS8 RRBP1 RSAD2 S100A9 SCIN SEC62 SLC2A3 SLC2A5 SPP1 SRGN STAB1 TAX1BP1 TMEM258 TMEM70 TMSB10 TMSB4X TPI1 TPT1 TTR TUBA1A TXNIP TYMP TYROBP UBA52 UQCRH VCAN VIM VSIR
